Gene lists read by software from the paper's tables and supplementary files (Rummagene). Names were converted to human gene symbols, whatever the organism studied; row order is not kept.

Genes (8): CASQ2, CD86, CSF1R, MRC1, GAPDH, ANPEP, MMP9, MPO
Column: 40001_2025_3330_MOESM1_ESM.docx-0-RNA

Paper: PMC12584436
